Paper: PMC3468272
Source: Rummagene, which extracts columns of genes from supplementary tables. Genes are given as human symbols even where the study used another organism, and not in the table's order.

Column: pone.0046189.s015.xlsx-Sheet1-miRNA_predictions_for_each_post-synaptic_protein
Genes (259): PPP1CB, ITPR2, ENAH, NLGN1, SNTA1, PPP1CC, GRM5, ACTN1, GRIA3, MAP6, BAIAP2, CASK, NLGN3, RELN, TRAF3, RAP1GAP, SULF1, LRRTM3, LRRC4C, SYNGAP1, GIT1, CHRM1, RTN3, ACTR3, CACNA1C, CDH2, ITPR1, CAV2, SLITRK1, PRKCZ, CHRM3, WIF1, ARF3, GPHN, GABRA4, EPHB1, CNTN1, GRM3, CHRNA7, GDA, NFASC, CHRNB2, ADGRL1, SEMA4F, PICALM, ACTG1, NLGN4Y, ACTR2, NCDN, PCDH9, GABRA3, MYO6, CLSTN2, CAMK2B, RTN1, CTNNB1, HOMER1, MAP1B, GRM4, GRIK3, NYX, ANK2, NCOA2, CHRNG, TPM3, ACTN2, GABBR1, PSD3, GABRA5, PPP1R9A, SEMA4C, CHRM2, GABRG2, AXIN2, MYLK2, LRRC4B, GABRA6, CTBP1, LIN7A, MYO5A, GRIA2, DKK3, GLRA2, LRRTM4, CAMK2G, CHRNB4, VCL, EPHA7, SPTAN1, YWHAZ, PTPA, GRIN2B, KIRREL3, SSPN, SYNPO, RYR2, CHRNA1, COL3A1, DLGAP3, LRFN5, GRID2, PLCB4, MARCKS, GABRG1, GABRR1, CRIPT, CTTN, ACHE, NLGN4X, PDLIM5, CHRNB1, ACTG2, ERBIN, PRKCG, RAPGEF4, GRIPAP1, CNTN5, KLHL17, HSPA12A, GRIK4, GRIN2D, CAMK2D, PCDH8, SPTBN1, DNM1, DLGAP4, SYNE1, CTNNA1, CPEB1, EPHA4, DYNLL2, CLSTN3, DNM2, GLRB, GRB10, PFN2, ADAM10, HTR3A, ARC, KCTD8, DBNL, FRAS1, GABRB3, UTRN, RPH3A, GRIA4, LGI1, CDK5R1, MYO5B, DLG4, EPHA5, GRIN3A, DLG2, PNOC, GRIK2, ARHGEF1, GABRB1, CHRM5, GRID1, GRIN1, LRRC7, CNKSR2, SHANK2, GABRP, GRM7, CAPRIN2, CACNA1E, NEO1, CHRNA3, NTM, NCAM1, ERBB2, ITPR3, RAP1B, DCTN1, SEPTIN7, PTPRD, GRIP1, MAP1A, MAGI2, RAPSN, SSX2IP, GOPC, SNAP91, PRKCE, CHRNB3, DLG1, BEGAIN, SDC2, SHANK3, ACTB, DLG3, RAP1A, SHC4, DSCAM, KCND2, KCNQ2, CHRNA9, INSR, NLGN2, DLGAP1, KCNMA1, SPOCK1, TRPV1, GABRE, CADM3, GKAP1, RAPGEF2, CHL1, KALRN, GABRQ, HTR3B, ACTN4, MTMR2, CLASP1, CHRNA6, GABBR2, GABRB2, DTNA, DLGAP2, NR3C1, PTK2, CADM1, CHRNA4, GABRA1, GABRA2, CBLN4, RTN4, CACNG2, CLSTN1, DKK2, LIN7C, GLRA3, ARHGAP32, TANC1, CTNND2, CSNK2B, MAP2, GRIA1, KCTD16, CAMK2A, EPHB4, CNTNAP1, ANK3, CAMK2N1, STRN, PPP3R1, GRM1, KCTD12, CSNK2A1, CHRND, OPCML, HOMER2, PRKCA, ADD1, CADM2, NCAM2, AXIN1, TRIB3

Column: pone.0046189.s012.xlsx-Sheet1-Prediction_of_direct_miRNA-postsynaptic_mRNA_interactions_by_TargetScan_and_DIANA-microT-CDS
Genes (301): CLSTN1, GRIN2C, PPP3R1, SHANK3, PNOC, NYX, GRIN3A, LIN7A, LRFN5, ACTG1, KCNQ2, TRAF3, NR3C1, NLGN2, VCL, CABP1, RAPGEF4, RAP1B, GRIK1, CHRNA7, NCDN, ANK2, SSX2IP, NLGN3, PPP1CA, SNTA1, ACTN1, ERBB2, GLRA3, CDK5R2, CHRM1, CHRNA1, DSCAM, GABRA1, GABRB3, GABRG2, SPOCK1, CHRNA4, PRKCG, CPEB1, PCDH9, CACNA1C, KCTD16, MYLK2, ACTR3, ACTR2, GRM3, COL3A1, HTR3E, PICK1, DKK2, CHRM4, LRRC4B, SEMA4C, ZACN, EPHA5, CHRND, LRFN2, HOMER3, ARC, ITPR2, CHRM5, CLSTN3, CTNNB1, ACTN4, CADM1, NTM, GKAP1, RTN3, GLRA2, GLRB, CACNA1F, HOMER1, SPTBN1, CNTN1, GOPC, ARF3, SCRIB, SEPTIN7, NCAM2, CHRNB2, MAP1B, ANK3, CHRNA5, CHRNE, GLRA1, MARCKS, GRM7, GABRR2, SYNGAP1, CHRNA3, LSAMP, RAP1GAP, HTR3A, NLGN1, SEMA4F, PRKCE, OPCML, INSR, NCAM1, GRIN2B, CNTN5, DYNLL1, DKK3, CBLN4, CACNG2, CHRNA9, EPHB1, DNM2, CHRNA10, SYNE1, MAGI2, CHL1, DLG4, GABRA3, KIRREL3, GRIA2, CAMK2N1, NLGN4X, CTBP1, SHC4, KCTD8, NEO1, GABBR2, GRM4, GABRR1, GABRQ, CAMP, NFASC, SYNPO, CLSTN2, GRIN3B, GRIA4, CADM2, DLG2, EPHA7, GRIP1, ARHGAP32, GRIPAP1, PICALM, GABRA6, TANC1, SPTAN1, GABRA5, ADD1, DLGAP3, UTRN, AGRN, AXIN1, CDH2, GDA, SULF1, RYR2, CSNK2B, PRKCZ, CAV2, PPP1R9A, KCTD12, CHRNB4, PDLIM5, CNTNAP1, PTPRD, ITPR3, CTTN, BEGAIN, GRIA3, GIT1, MYO6, GPHN, NCOA2, WIF1, GRIN2A, CHRM2, GABRP, GRIN1, CNIH2, CACNA1E, KLHL17, KCND2, LGI1, GUK1, CTNNA1, ACTN2, DYNLL2, SNAP91, ACTB, GRB10, CTNND2, LIN7C, SHANK1, HOMER2, PPP1CB, MAP6, PTK2, MAP1A, SLITRK1, RAPGEF2, CAMK2D, GABRG1, ARHGEF1, MAP2, ITPR1, MYO5B, PCDH8, DTNA, YWHAZ, LRRTM4, RELN, LRFN1, CHRNA2, GABRE, SSPN, NLGN4Y, PFN2, DLGAP1, SHANK2, CFL1, CRIPT, SDC2, TAMALIN, DNM1, DBNL, DCTN1, CASK, TRIB3, DLGAP2, CKB, CAPRIN2, FRAS1, GABRA4, STRN, ACHE, RPH3A, GABBR1, GRIK5, GABRG3, CAMK2A, LIN7B, CADM3, GRIK3, GRIN2D, GRIA1, TRPV1, MYO5A, DLGAP4, CHRNA6, GRID1, CLASP1, PLCB4, GABRB1, HSPA12A, PSD3, DLG3, KCNMA1, RTN4, S100A1, PRKCA, RAP1A, GRIK2, ADGRL1, HTR3C, AXIN2, LRRC7, PRR7, ERBIN, RAPSN, CHRM3, CHRNB1, GRID2, CHRNG, CACNG5, CDK5R1, ENAH, CAMK2B, EPHB4, MTMR2, DLG1, ADAM10, TPM3, BAIAP2, GABRA2, SERPINI1, HTR3B, CSNK2A1, KALRN, LRRC4C, GRIK4, GABRD, LRRTM3, GRM5, CNKSR2, EPHA4, GABRB2, GRM1, CAMK2G, PTPA, CHRNB3, ACTG2, RTN1, ACTN3, PPP1CC

Column: pone.0046189.s008.xlsx-Sheet1-List_of_pre-_and_post-_synaptic_proteins
Genes (244): TRIO, PFN1, SEPTIN5, GRM1, GRIK1, SYTL4, STX16, CHL1, GIT2, ATP6V0D1, RAB5C, STX6, GRK5, CDH2, RABGAP1, GRM8, ACTN4, SLC30A2, ACTB, PPFIA1, RABAC1, VTI1A, UNC13C, SEPTIN3, PPFIBP1, SYP, ACHE, GAD2, VAMP1, PICALM, MYO5A, GABRA2, GRIK2, SYT2, NPTN, VAMP3, STXBP2, ATP6V1F, LRFN3, PLCB4, DCTN1, NRXN2, RAC1, SYPL1, SLC17A7, ATP6V0C, KCTD12, GABBR2, KCTD16, SYT4, GRIK4, RAB5B, FBXO45, STXBP3, APBA2, PPFIBP2, ERC1, SVOP, GIT1, PCLO, PXN, ACTG1, ERC2, CPLX2, LIN7A, CTTNBP2, RPH3A, HTR3B, SLC18A2, ACTN1, L1CAM, PRKCZ, STX4, GRM7, NRXN3, ATP6V1G2, SLC18A3, PPFIA2, KCTD8, HTR3C, INA, ATP6V1A, VAT1, SYT3, SYNJ2, SV2A, PFN2, ATP6V0A1, CAMK2A, STX3, BSN, AP2A2, MAP6, SCAMP1, MYLK2, SV2C, ATP6V1G1, DYNLL2, EFNB1, SLC17A6, CTBP1, LGI3, ATP6V1B1, THY1, SNAP29, MME, KIF5A, RAB3A, SLC30A3, ACTN2, SLC17A8, MAP1A, KIF5B, EFNA1, SYT1, RAB3C, RAB3B, CLTA, SCAMP5, ACTN3, ATP6V1H, AP2B1, ZNRF1, RIMS4, TPM3, RALA, SYT9, ATP6V0D2, SEPTIN11, SEPTIN6, DYNLL1, STX8, STX1A, SDC2, PTPRS, KIF1B, GABBR1, SYNJ1, STX12, SYNCRIP, ATP6V1B2, ELK3, ATP6V1C2, AGRN, SYNGR3, CADM1, ATP6V1E1, RIMS1, VAMP4, DMXL2, AP1B1, SCAMP3, RAB3D, PCDH9, DENND1A, SYT10, ABL1, PTK2, NCOA2, STXBP1, SV2B, ATP6V1G3, ELK1, ATP2B1, ATP6V1E2, GRK6, PTPRD, PPFIA3, NRXN1, SYNPR, SLC6A17, STON1, STX2, STX7, EFNA2, TMEM163, UNC13B, CLCN3, SCAMP2, STXBP5, SYN2, SNAP25, RIMS2, CPLX1, VAPA, DNM1, ATP6V0A2, NTNG1, HSPA8, AMPH, SYT5, RIMS3, GRM2, SLC30A1, HTR3A, CASK, PFN3, SCRIB, RTN4, ACTG2, ATP6V0A4, NPY1R, KIF5C, DOC2B, APLP2, SEPTIN7, FRAS1, LIN7C, SPTAN1, APBA1, MAP1B, SLC32A1, CNTNAP1, DOC2A, SNAP91, KIF1A, SYN3, ATP6V1D, UNC13A, RTN1, GRM3, SYN1, HTR3E, CACNA2D1, SNAP47, VAMP2, SNAPIN, CLTC, STX17, NSF, PTPRF, DNAJC5, LIN7B, GABRA6, CAST, ZNRF2, STX5, LRRK2, ATP6V1C1, STX1B, STXBP6, SYNGR1, MYO5B, RAB5A

Column: pone.0046189.s008.xlsx-Sheet1-Unnamed_3
Genes (305): GRIK4, PPP1CB, YWHAZ, SYNPO, KCTD16, NEO1, PSD3, GRIN1, NCAM1, LGI1, GRIP2, CAMK2N1, MAP1B, PICK1, GDA, DTNA, PRKCA, KCND2, ENAH, PLCB4, CACNA1F, GRM7, GABRB3, RTN3, CLSTN1, GRM1, CHRNA4, SHANK1, GLRB, GRIA3, ACTN3, SLITRK1, RTN1, NTM, GRIA2, GABRA3, CHRND, KLHL17, LRFN2, SNAP91, MYO5B, GRIN3B, CHRNB4, EPHA7, DCTN1, CHRM5, SSX2IP, ARHGAP32, KIRREL3, SCRIB, MARCKS, PICALM, PCDH9, CHRM1, CSNK2B, LIN7B, MAP6, RPH3A, GRID2, GRM4, DNM2, CACNA1E, GLRA3, ACTG2, TRIB3, CTNNA1, GABRA6, MYO6, S100A1, CAMP, SEMA4C, SYNGAP1, GRIA1, LRRTM4, GABRD, CHRM4, PRKCZ, DYNLL1, GABRQ, HOMER2, NCOA2, SDC2, NLGN2, CHRNA6, RAPSN, ACTR2, HTR3A, PPP1CC, HOMER1, CASK, NLGN3, EPHB1, LRRTM2, KCNQ2, RTN4, ACTR3, CADM3, CHRM2, DSCAM, CHRM3, PTK2, CHRNA1, RAP1B, SPOCK1, GABBR2, CNTN5, SPTBN1, SHC4, RAPGEF4, SERPINI1, DLGAP2, KALRN, LIN7C, GABRA5, GABRA4, DLG1, DYNLL2, BEGAIN, TRAF3, CKB, MTMR2, GIT1, UTRN, CDK5R1, MAP2, GABRG2, PCDH8, CACNG2, ERBB2, DLGAP3, CHRNA5, RAP1GAP, CADM1, ARC, PPP3R1, NYX, CTTN, MYO5A, NR3C1, PRKCG, GRIK3, TPM3, RAP1A, GRIK1, RAPGEF2, GRIP1, GLRA1, CHRNE, CABP1, LRRC4B, RYR2, SULF1, HOMER3, STRN, GABRE, GABRR3, GRM3, ZACN, GRIN3A, GABRR2, EPHA5, LSAMP, GABRB2, CNKSR2, CRIPT, PPP1R9A, DLG4, GABRG3, DKK2, GRIN2D, CLASP1, CAMK2B, ITPR2, NLGN4X, TAMALIN, CNIH2, CACNA1C, COL3A1, CHRNB1, HTR3B, HTR3E, EPHA4, GRIN2B, PTPA, NCDN, GRIK5, CTNNB1, ITPR1, ANK3, CHRNA2, CAV2, LRFN5, GRID1, GRM5, CHRNB3, GLRA2, KCNMA1, CAMK2G, SEPTIN7, CHRNG, ACTG1, PTPRD, TANC1, GUK1, CTBP1, CNTN1, GABRA1, AXIN1, NLGN1, AXIN2, GRIN2A, ACTN2, CLSTN3, MAP1A, CACNG5, CHL1, CNTNAP1, CFL1, MYLK2, GABRP, SHANK3, GRIPAP1, MAGI2, SHANK2, DLGAP1, LRRTM3, ACTN1, TRPV1, CHRNA3, CHRNA7, KCTD12, RELN, PPP1CA, NLGN4Y, ADD1, ADAM10, ACTB, ERBIN, NFASC, CHRNB2, ACTN4, LIN7A, GABRR1, DKK3, CHRNA9, DLG3, SPTAN1, KCTD8, AGRN, INSR, GPHN, LRFN1, SYNE1, ADGRL1, PRKCE, SSPN, PDLIM5, CDK5R2, PFN2, SNTA1, GRIK2, DLGAP4, AKAP5, ACHE, GRIA4, CTNND2, CLSTN2, LRRC7, CPEB1, CHRNA10, HTR3C, SEMA4F, GOPC, GABRA2, NCAM2, HSPA12A, ITPR3, GKAP1, CSNK2A1, CADM2, WIF1, PRR7, FRAS1, ARHGEF1, GABRB1, PNOC, DNM1, GRB10, EPHB4, ANK2, CAPRIN2, DBNL, CAMK2A, CAMK2D, GABBR1, OPCML, CBLN4, DLG2, VCL, LRRC4C, GRIN2C, GABRG1, CDH2, ARF3, BAIAP2

Column: pone.0046189.s011.xlsx-Sheet1-Prediction_of_direct_miRNA-_presynaptic_mRNA_interactions_by_TargetScan_and_DIANA-microT-CDS
Genes (242): MYLK2, STX4, GRK5, KCTD16, UNC13B, UNC13A, THY1, VAMP3, ATP6V1H, VAT1, NRXN3, DMXL2, KCTD12, ERC2, CDH2, ABL1, SDC2, KIF5C, SYT1, APBA2, PPFIBP2, ATP6V1D, EFNB1, SLC18A2, KIF5A, CACNA2D1, SYN3, ATP6V1B1, L1CAM, ATP6V0C, ACTB, PLCB4, KIF1A, LRRK2, GRM2, VAMP2, RALA, RIMS3, RIMS2, CLTC, SYNJ1, ACHE, GRIK4, SEPTIN5, LIN7C, CPLX1, PCDH9, EFNA1, NSF, TMEM163, PFN1, SYTL4, RABGAP1, STX6, ATP6V1A, ACTN4, RAB3D, STX1A, RAB5C, RAB3A, STX17, SV2A, ATP6V0D2, AP2A2, STX12, MYO5B, GRIK2, SYPL1, PFN3, MAP1B, SEPTIN7, CLCN3, GRM1, NTNG1, VAMP1, SEPTIN6, SYT3, STXBP1, SLC17A8, MAP1A, SLC30A1, ATP6V1G2, ERC1, HSPA8, SYT5, GRIK1, RAB3C, PPFIA1, SLC17A6, VAMP4, NPY1R, SV2B, STX5, STX1B, PPFIBP1, ELK1, HTR3A, ATP6V1E2, ATP6V0A1, RAB5A, LGI3, STX8, SCAMP3, SNAP47, ACTG2, ATP6V0A4, CAST, PPFIA2, AMPH, UNC13C, ACTN3, APLP2, PCLO, NRXN2, ATP6V1G3, RIMS1, CNTNAP1, STON1, FBXO45, STXBP6, MME, DYNLL1, STXBP3, RAB5B, STXBP2, SNAP29, LRFN3, TRIO, HTR3C, AP2B1, SLC32A1, DENND1A, ZNRF2, STX2, INA, SEPTIN11, RAB6C, SV2C, SYNCRIP, CTTNBP2, SNAPIN, SCRIB, SLC30A3, NRXN1, GABRA2, AP1B1, LIN7B, PTPRD, SNAP25, ATP6V1E1, PICALM, SYP, DNM1, ELK3, SYN2, KIF5B, SYNGR1, SYT4, TPM3, DYNLL2, SPTAN1, ZNRF1, GRK6, CASK, GABBR2, ATP6V1F, ACTG1, DOC2A, GRM8, MAP6, PXN, SEPTIN3, SYNPR, GIT1, CADM1, STX7, LIN7A, SYN1, HTR3E, SCAMP5, GAD2, KCTD8, ACTN2, DNAJC5, VAPA, BSN, RAB3B, GRM3, SVOP, SLC18A3, MYO5A, CPLX2, SYT10, APBA1, DCTN1, SCAMP2, CHL1, ACTN1, GRM7, PFN2, RTN4, NCOA2, CLTA, PRKCZ, ATP6V1G1, NPTN, SNAP91, RTN1, RAC1, SLC17A7, SLC6A17, SYNGR3, ATP6V0A2, ATP2B1, AGRN, GABBR1, GABRA6, VTI1A, RPH3A, SLC30A2, STX3, FRAS1, ATP6V1C1, STXBP5, SYT2, SYT9, GIT2, ATP6V0D1, PPFIA3, RIMS4, RABAC1, HTR3B, CTBP1, PTPRS, PTK2, ATP6V1B2, CAMK2A, STX16, PTPRF, ATP6V1C2, KIF1B, SYNJ2

Column: pone.0046189.s014.xlsx-Sheet1-miRNA_predictions_for_each_pre-synaptic_protein
Genes (210): SNAP91, GRM1, UNC13B, GRK5, RAB5B, PLCB4, SV2C, HSPA8, SYT3, SEPTIN3, RAB6C, CASK, GRM8, RIMS2, HTR3B, SYNPR, RAC1, PFN2, SYT4, ATP6V1D, SNAP29, ATP6V1B1, AMPH, APBA1, VTI1A, SCAMP5, SNAP47, UNC13A, GRK6, ATP6V0D2, INA, SEPTIN6, STXBP1, RAB3B, STX7, STX12, ATP6V1H, RPH3A, PPFIA2, MAP6, ABL1, PTPRS, ATP2B1, SLC6A17, SYNJ2, STX3, RAB3C, GRM2, ATP6V1C2, SYTL4, NSF, APLP2, SEPTIN5, ACTG1, PXN, KCTD8, NCOA2, GRM7, L1CAM, CLCN3, DOC2A, CLTC, RAB5C, STXBP6, ZNRF1, KCTD16, RALA, DYNLL2, SLC30A3, SCAMP3, SYNGR3, STX1B, EFNA1, SYN1, STX2, RIMS4, PPFIBP2, VAT1, RIMS1, SYNCRIP, ACTN4, SYNGR1, RTN4, SYT10, DNM1, CDH2, SYT1, PPFIBP1, AP2A2, GABRA6, SLC17A8, SLC18A2, PTK2, SLC17A6, ACHE, GABRA2, ACTG2, STXBP2, GABBR2, STX16, STX6, LIN7C, NRXN1, PPFIA1, KIF5C, SYT2, UNC13C, ACTN2, FRAS1, ATP6V1B2, EFNB1, SEPTIN11, CACNA2D1, PCDH9, TRIO, RIMS3, RAB3D, GRM3, NTNG1, HTR3A, GIT1, DMXL2, STX17, SYT9, PICALM, LGI3, SV2A, PTPRD, CPLX2, DENND1A, STX4, KIF1B, SYPL1, STON1, PCLO, NPTN, STXBP3, THY1, NRXN3, SLC32A1, ATP6V0A2, GAD2, ATP6V1E1, SNAP25, ACTN1, CADM1, CPLX1, GABBR1, MAP1A, LRRK2, ZNRF2, ATP6V1A, SCAMP2, ELK3, CAMK2A, BSN, ERC2, MYO5B, NPY1R, DCTN1, SPTAN1, VAPA, SLC30A1, KIF5A, GRIK4, SVOP, TPM3, CAST, ACTB, SLC17A7, MYLK2, CHL1, STX5, ATP6V1G2, KCTD12, GIT2, SDC2, NRXN2, STXBP5, KIF5B, SEPTIN7, SYP, SYNJ1, GRIK2, MME, SV2B, TMEM163, SYN2, PTPRF, CNTNAP1, MYO5A, ATP6V0A1, VAMP1, AP2B1, PRKCZ, SYN3, RABGAP1, ATP6V1C1, MAP1B, FBXO45, ELK1, CTBP1, CTTNBP2, VAMP2, LIN7A, RTN1, ATP6V0D1, VAMP3, RAB5A, ERC1

Column: pone.0046189.s013.xlsx-Sheet1-Genes_with_no_miRNA_predictions_according_to_TargetScan_and_Diana-microT-CDS
Genes (65): CHRNA2, SHANK1, ATP6V0A4, SERPINI1, GABRD, CACNG5, AGRN, RAB3A, STX1A, ZACN, PFN3, CACNA1F, GLRA1, GUK1, PPFIA3, DYNLL1, CHRM4, CKB, GABRG3, CABP1, GRIK5, SLC30A2, SNAPIN, CNIH2, CHRNE, LRFN2, SCRIB, LRRTM2, CFL1, CHRNA5, ATP6V1G1, GRIN3B, LRFN1, HTR3E, LRFN3, DNAJC5, AP1B1, ATP6V1F, ATP6V1E2, LIN7B, STX8, AKAP5, ATP6V1G3, PRR7, CDK5R2, S100A1, KIF1A, CLTA, PPP1CA, TAMALIN, LSAMP, GRIN2C, PICK1, ACTN3, CAMP, RABAC1, HOMER3, PFN1, ATP6V0C, GABRR3, GRIK1, APBA2, SLC18A3, CHRNA10, HTR3C
